Paper: PMC4189772
Gene lists read by software from the paper's tables and supplementary files (Rummagene). Names were converted to human gene symbols, whatever the organism studied; row order is not kept.

Column: BMRI2014-159078.nxml--Common_network_marker_of_early_and_late_stage_bladder_cancer
Caption: < 0.01 are considered as significant proteins of the cancer. The significant proteins in **Table 3**  The identified top 20 significant proteins in both early and late stage bladder cancer individuallyCRVUBCVCAM1RPS13TP53HDAC1HSPA8RPS27ATUBBCDK2VIMKIAA0101ITGA4GSK3BEEF1A1RUVBL2PCNACUL1MYCCUL3HNRNPA0
Genes (18): APP BRCA1 COPS5 CUL1 CUL3 CUL5 ELAVL1 ESR1 HSP90AA1 MYC PTBP1 RPL22 SH3KBP1 SIRT7 SOX2 SUMO2 TERF2IP UBC

Column: BMRI2014-159078.nxml--Early_stage_bladder_cancer
Genes (21): APP CCT3 CDC5L CUL3 CUL5 DHX9 HNRNPH3 PAN2 RANBP2 RIOK2 RPL12 RPL22 RPL27 RPS23 RPS8 RUVBL1 SF3A1 SH3KBP1 SUMO2 TREX1 UBC

Column: BMRI2014-159078.nxml--Unnamed_3
Genes (21): CDK2 CUL1 CUL3 EEF1A1 GSK3B HDAC1 HNRNPA0 HSPA8 ITGA4 MYC PCLAF PCNA RPS13 RPS27A RUVBL2 TP53 TREX1 TUBB UBC VCAM1 VIM
